Gene lists read by software from the paper's tables and supplementary files (Rummagene). Names were converted to human gene symbols, whatever the organism studied; row order is not kept.

Genes (20): ADIPOQ, AHSG, BCL6, CRYGS, DGKG, DNAJB11, EIF4A2, ETV5, FETUB, HRG, KNG1, MASP1, RFC4, RPL39L, RTP1, RTP2, RTP4, SST, ST6GAL1, TBCCD1
Column: pgen.1009019.s025.xlsx-S7_Table-Unnamed_0
Caption: expressed primarily in brain, adipose, testis, arterial, and splenic tissues (Table 2; S6 and **S7**)  ADIPOQ GWAS variant eQTL associations in METSIM subcutaneous adipose (n = 434) for transcripts surrounding ADIPOQ.(XLSX)  Click here for additional data file

Genes (10): ADIPOQ, CDH13, CMIP, DNAH10, GNL3, IRS1, LYPLAL1, PDE3A, PEPD, VEGFA
Column: pgen.1009019.s019.xlsx-S1_Table-Unnamed_3
Caption: We confirmed (P<0.05) twelve adiponectin loci previously identified in European and East Asian individuals (**S1 Table**)  METSIM association results (P<0.05) for previously reported adiponectin-associated variants.(XLSX)  Click here for additional data file

Paper: PMC7511027
